Paper: PMC10847698
Gene lists read by software from the paper's tables and supplementary files (Rummagene). Names were converted to human gene symbols, whatever the organism studied; row order is not kept.

Column: mmc1.docx-2-Primer
Genes (43): KCNA1, KCNA2, KCNA3, KCNA4, KCNA5, KCNA7, KCNAB1, KCNB1, KCNC1, KCNC3, KCNC4, KCND1, KCND3, KCNF1, KCNG2, KCNH1, KCNH2, KCNH6, KCNH7, KCNIP1, KCNIP2, KCNIP3, KCNIP4, KCNK1, KCNK2, KCNK3, KCNK4, KCNK5, KCNK6, KCNK7, KCNMA1, KCNMB1, KCNMB2, KCNMB3, KCNMB4, KCNN1, KCNN2, KCNN3, KCNN4, KCNQ1, KCNQ2, KCNQ3, KCNS3
